Paper: PMC7988164
Source: Rummagene, which extracts columns of genes from supplementary tables. Genes are given as human symbols even where the study used another organism, and not in the table's order.

Column: 42003_2021_1903_MOESM5_ESM.xlsx-3-Unnamed_21
Caption: difference was largest at day 13 (P < 10−5, Fig. 2c and Supplementary Data **S2**)  Supplementary Data S2
Genes (5): EIF3C, F9, HSPA5, PFN1, PROS1

Column: 42003_2021_1903_MOESM5_ESM.xlsx-7-Unnamed_21
Caption: difference was largest at day 13 (P < 10−5, Fig. 2c and Supplementary Data **S2**)  Supplementary Data S2
Genes (10): EIF6, F9, HSPA5, ICAM1, IMPDH2, MTAP, PFN1, PROS1, SERPINF1, SNRPD1
